Paper: PMC7496298
Gene lists read by software from the paper's tables and supplementary files (Rummagene). Names were converted to human gene symbols, whatever the organism studied; row order is not kept.

Column: BJH-190-495.nxml--Mutation
Caption: co‐mutated and mutually exclusive genes and their effect on OS/EFS are summarised in Table **2**  Summary of the recurrently co‐mutated or mutually exclusive co‐occurring mutations in CEBPAbi cases and their effects on clinical outcomesGATA2WT1TET2CSF3RFLT3DNMT3AIDH1/2NPM1RUNX1
Genes (8): DNMT3A, RUNX1, TET2, WT1, GATA2, NPM1, FLT3, CSF3R
